Source: Rummagene, which extracts columns of genes from supplementary tables. Genes are given as human symbols even where the study used another organism, and not in the table's order.

Genes (22): ACE, ACHE, ADA, AHCY, AKR1B1, AR, CDK2, COMT, DHFR, EGFR, F10, FGFR1, GART, GYPB, INHA, KDR, NR3C2, PDE5A, PDGFRB, PNP, SRC, TKT
Column: v1.xml-Table_3-Target; v1.xml-Table_5-target; v1.xml-Table_8-target

Genes (7): ACHE, DHFR, EGFR, F10, FGFR1, PDGFRB, SRC
Column: v1.xml-Table_4-Target

Paper: PMC3405195
